Paper: PMC13522233
Source: Rummagene, which extracts columns of genes from supplementary tables. Genes are given as human symbols even where the study used another organism, and not in the table's order.

Column: Supplementaryfile2.docx-2-node_1
Genes (5): CAT, FOXO1, IL6, SIRT1, SOD2

Column: Supplementaryfile2.docx-2-node_2
Genes (5): FOXO1, IL6, SIRT1, SOD2, STAT3
